Paper: PMC6423761
Source: Rummagene, which extracts columns of genes from supplementary tables. Genes are given as human symbols even where the study used another organism, and not in the table's order.

Column: 12885_2019_5452_MOESM1_ESM.xlsx-used_primer_information-First_round_PCR
Caption: contained 36 pairs of primers targeting frequently mutated regions of p53, BRAF, KRAS, HRAS, CTNNB**1**  Table S1. First round PCR. (XLSX 11 kb)
Genes (7): BRAF PIK3CA CTNNB1 HRAS NRAS AKT1 KRAS
